Paper: PMC10219990
Gene lists read by software from the paper's tables and supplementary files (Rummagene). Names were converted to human gene symbols, whatever the organism studied; row order is not kept.

Column: 41597_2023_Article_2244.nxml--Gene
Caption: KCNJ11, LMNA, HNF1A, GLIS3, INSR, and GATA6 using a custom-designed NGS panel that included 1**4**  Gene variants previously publishedKCNJ11LMNAHNF1AGLIS3INSRGATA6
Genes (6): GATA6, GLIS3, HNF1A, INSR, KCNJ11, LMNA
